Paper: PMC5870558
Gene lists read by software from the paper's tables and supplementary files (Rummagene). Names were converted to human gene symbols, whatever the organism studied; row order is not kept.

Column: btx255.nxml--TF
Caption: We compared the 3-fold cross-validated average AUCs of three methods on 43 collected datasets. **Table 1**  Cross-validated AUC comparison of various methods on 43 datasetsBLR1BLR1NBTBPTFIIBTFIIFUBFUBTUSF2ZC3ZNF143ZNF27ZNF384ZNFMIZ
Genes (9): ELK1, BHLHE40, ATF1, CCNT2, CHD2, CEBPB, BACH1, HMGN3, HCFC1

Column: btx255.nxml--TF_1
Genes (12): MAX, MAFF, MXI1, MAZ, TAL1, JUND, NFYB, NRF1, RFX5, NFYA, SMC3, MAFK

Column: btx255.nxml--TF_2
Genes (9): ZNF143, ZNF224, GTF2B, TBP, CXCR5, UBTF, MINK1, USF2, ZNF384
